Gene lists read by software from the paper's tables and supplementary files (Rummagene). Names were converted to human gene symbols, whatever the organism studied; row order is not kept.

Genes (17): SCN1A, KCNT1, CHD2, GRIN2D, CNTNAP2, KCNB1, SETD1B, SCN8A, OCRL, NBEA, CACNA1A, GRIN2A, IQSEC2, SCN2A, GABRB3, ATP1A3, SYNGAP1
Column: ENE-32-e70304-s001.docx-0-Pathogenic_variant_etiology

Paper: PMC12446575
